Paper: PMC7697548
Gene lists read by software from the paper's tables and supplementary files (Rummagene). Names were converted to human gene symbols, whatever the organism studied; row order is not kept.

Column: ijms-21-08655.nxml--Target
Caption: all phase II/III CAR T-cell trials containing adult r/r acute myeloid leukemia (AML) in **Table 2**  Current CAR T-cell phase II/III clinical trials including adult relapsed/refractory acute myeloid leukemiaCD7CD19CD33CD38CD44v6CD123CD123/CLL1CD33, CD123/CLL-1Muc1/CLL1/CD33/CD38/CD56/CD123
Genes (5): IL3RA, CD33, CD7, CD19, CD38
